Source: Rummagene, which extracts columns of genes from supplementary tables. Genes are given as human symbols even where the study used another organism, and not in the table's order.

Genes (306): A2M, ABL1, ADCY5, AGPAT2, AGTR1, AIFM1, AKT1, APEX1, APOC3, APOE, APP, APTX, AR, ARHGAP1, ATF2, ATM, ATP5PO, ATR, BAK1, BAX, BCL2, BDNF, BLM, BMAL1, BMI1, BRCA1, BRCA2, BSCL2, BUB1B, BUB3, C1QA, CACNA1A, CAT, CCN2, CCNA2, CDC42, CDK1, CDK7, CDKN1A, CDKN2A, CDKN2B, CEBPA, CEBPB, CETP, CHEK2, CISD2, CLOCK, CLU, CNR1, COQ7, CREB1, CREBBP, CSNK1E, CTF1, CTNNB1, DBN1, DDIT3, DGAT1, DLL3, E2F1, EEF1A1, EEF1E1, EEF2, EFEMP1, EGF, EGFR, EGR1, EIF5A2, ELN, EMD, EP300, EPOR, EPS8, ERBB2, ERCC1, ERCC2, ERCC3, ERCC4, ERCC5, ERCC6, ERCC8, ESR1, FAS, FEN1, FGF21, FGF23, FGFR1, FLT1, FOS, FOXM1, FOXO1, FOXO3, FOXO4, GCLC, GCLM, GDF11, GH1, GHR, GHRH, GHRHR, GPX1, GPX4, GRB2, GRN, GSK3A, GSK3B, GSR, GSS, GSTA4, GSTP1, GTF2H2, H2AX, HBP1, HDAC1, HDAC2, HDAC3, HELLS, HESX1, HIC1, HIF1A, HMGB1, HMGB2, HOXB7, HOXC4, HRAS, HSF1, HSP90AA1, HSPA1A, HSPA1B, HSPA8, HSPA9, HSPD1, HTRA2, HTT, IFNB1, IGF1, IGF1R, IGF2, IGFBP2, IGFBP3, IKBKB, IL2, IL2RG, IL6, IL7, IL7R, INS, INSR, IRS1, IRS2, JAK2, JUN, JUND, KCNA3, KL, LEP, LEPR, LMNA, LMNB1, LRP2, MAP3K5, MAPK14, MAPK3, MAPK8, MAPK9, MAPT, MAX, MDM2, MED1, MIF, MLH1, MSRA, MT-CO1, MT1E, MTOR, MXD1, MXI1, MYC, NBN, NCOR1, NCOR2, NFE2L1, NFE2L2, NFKB1, NFKB2, NFKBIA, NGF, NGFR, NOG, NR3C1, NRG1, NUDT1, PAPPA, PARP1, PCK1, PCMT1, PCNA, PDGFB, PDGFRA, PDGFRB, PDPK1, PEX5, PIK3CA, PIK3CB, PIK3R1, PIN1, PLAU, PLCG2, PMCH, PML, POLA1, POLB, POLD1, POLG, PON1, POU1F1, PPARA, PPARG, PPARGC1A, PPM1D, PPP1CA, PRDX1, PRKCA, PRKCD, PRKDC, PROP1, PSEN1, PTEN, PTGS2, PTK2, PTK2B, PTPN1, PTPN11, PYCR1, RAD51, RAD52, RAE1, RB1, RECQL4, RELA, RET, RGN, RICTOR, RPA1, S100B, SDHC, SERPINE1, SHC1, SIN3A, SIRT1, SIRT3, SIRT6, SIRT7, SLC13A1, SNCG, SOCS2, SOD1, SOD2, SP1, SPRTN, SQSTM1, SST, SSTR3, STAT3, STAT5A, STAT5B, STK11, STUB1, SUMO1, SUN1, TAF1, TBP, TCF3, TERF1, TERF2, TERT, TFAP2A, TFDP1, TGFB1, TNF, TOP1, TOP2A, TOP2B, TOP3B, TP53, TP53BP1, TP63, TP73, TPP2, TRAP1, TRPV1, TXN, UBB, UBE2I, UCHL1, UCP1, UCP2, UCP3, VCP, VEGFA, WRN, XPA, XRCC5, XRCC6, YWHAZ, ZMPSTE24
Column: table1.xls-Supplementary_Table_1-Gene_list_of_aging-related_genes
Caption: Click here for additional data file

Paper: PMC9393218
